Paper: PMC4228910
Source: Rummagene, which extracts columns of genes from supplementary tables. Genes are given as human symbols even where the study used another organism, and not in the table's order.

Column: fgene-05-00395.nxml--Gene_name
Caption: three scenarios, which were described in Figure 4 with detailed information listed in Table **2**  List of different simulation scenariosNR5A2GCKNEUROG3HNF1AHNF1B
Genes (5): GCK, HNF1A, HNF1B, NEUROG3, NR5A2
